Paper: PMC11340908
Source: Rummagene, which extracts columns of genes from supplementary tables. Genes are given as human symbols even where the study used another organism, and not in the table's order.

Column: NIHMS2003359-supplement-Table_S3.xlsx-Top_10_peptides-Unnamed_45; NIHMS2003359-supplement-Table_S3.xlsx-Top_10_peptides-Unnamed_50
Genes (7): ASTL, BMP1, CTSS, HMCN1, MYH7, PGM3, TLL2
